Paper: PMC10280841 (part 1 of 2)
Source: Rummagene, which extracts columns of genes from supplementary tables. Genes are given as human symbols even where the study used another organism, and not in the table's order.

Column: 13024_2023_624_MOESM2_ESM.xlsx-2C_DEG_ROSMAP-GeneID
Caption: male, and between different APOE subgroups using R package limma (V3.34.0) with default settings [**2**]  Additional file 2: Supplemental Table 2. Differential expression analysis of the comparisons of various groups as the combinations of sex, disease status, and APOE genotype. Multiple tests were adjusted using the Benjamini–Hochberg’sFDR method. Genes with an FDR adjusted p value less than 0.05 and fold changegreater than 1.2 were considered significant. A) Summary of the numbers of DEGsfrom different comparisons in different brain regionsreported in 2B and 2C. B) The DEGs in the PHG of the MSBB cohort from the comparisons of sex specific and APOE genotype specific AD versus control subjects as well as disease status and APOE genotype specific males versus females. C) The DEGs in the PFC from the ROSMAP cohort from the comparisons of sex and APOE genotype specific AD versus control subjects as well as disease status and APOE genotype specific males versus females
Genes (593): A2ML1, ABCC12, ACOT4, ACOT7, ACTN2, ADAD2, ADAM8, ADAMTS2, ADCYAP1, ADGRG1, ADORA2A, ADTRP, AEBP1, ALOX12B, ALOX15B, AMY2A, ANGPT2, ANGPTL4, ANKRD30B, ANLN, ANPEP, APLN, APLNR, APP, AQP1, AQP11, AQP6, ARK2C, ARL4D, ARPIN-AP3S2, ARPP19, ARRDC2, ARSG, ASCL1, ASNS, ATOH8, ATP1A1, ATP6AP1, ATP6V1A, ATP6V1C1, AUH, AZGP1, BATF3, BDNF, BEX1, BEX2, BEX3, BICDL1, BMPER, BRWD1, C11orf87, C17orf107, C19orf18, C1QTNF5, C3orf80, C4A, C4B, C8orf90, CA10, CACNG3, CACYBP, CALM3, CALR, CAMK2D, CAMKV, CAP2, CARTPT, CASTOR1, CBLN4, CCDC154, CCK, CCKBR, CCL2, CCN3, CD163, CD200, CD40, CD44, CD99, CDA, CDH22, CDH9, CES1, CES4A, CGREF1, CHCHD6, CHGB, CHI3L2, CHP1, CISD1, CITED1, CITED2, CKMT1B, CLDN5, CLEC4E, CLSTN3, CNGB1, CNTN3, COA1, COL24A1, COL26A1, COPZ2, CORT, COX18, COX7A2L, CPM, CRELD2, CRH, CRHBP, CRYM, CSRP1, CST3, CTF1, CTXN1, CYCS, CYP11A1, CYP26B1, CYRIB, DAW1, DCLK1, DDAH2, DDIT3, DDIT4, DDN, DDX3X, DDX3Y, DGKB, DLEU7, DMAC1, DNAJB11, DOC2A, DPP6, DUSP2, DUSP4, DYDC2, DYNC1I1, DYNC2LI1, DYNLT3, EFHD1, EFNB3, EGR1, EGR3, EGR4, EID2, EID2B, EIF1AY, EIF2S3, EIF5A2, ELAPOR1, ELMOD1, EMP3, EMX2, EPB41L3, EPDR1, ERBIN, ERFE, ERLEC1, EXOSC3, EYA2, EZR, FABP3, FABP5, FAM153A, FAM181A, FAM216A, FAM234B, FAM3C, FAM81A, FBLN7, FCRLB, FGF13, FHL2, FKBP5, FOXJ1, FRMPD2, FSTL4, FXYD6, GABARAPL1, GABRD, GABRG2, GAD1, GAD2, GALNTL5, GAREM2, GBGT1, GCKR, GEM, GFAP, GFRA2, GIPR, GJA1, GLI1, GLP2R, GLRB, GMPR, GNG3, GNG4, GOLGA8B, GPALPP1, GPAM, GPAT2, GPCPD1, GPER1, GPR146, GPR3, GPRASP1, GTPBP6, GULP1, HACE1, HAMP, HDIP1, HIGD1B, HILPDA, HLA-DRA, HLA-DRB1, HMBOX1, HMGCS1, HMGN2, HOPX, HPCA, HPN, HPR, HPRT1, HS6ST2, HSD11B2, HSP90B1, HSPA1A, HSPA1B, HSPA2, HSPA4L, HSPA5, HSPB2, HSPB3, HSPB7, HSPH1, HTR5A, HUNK, IARS1, ICAM5, ID3, IER5, IFI30, IFT57, IGFBP5, IL36R, INA, ISYNA1, ITGB2, ITPKB, ITPR1, JAKMIP1, JUP, KALRN, KANK2, KCNAB1, KCNF1, KCNG2, KCNH4, KCNJ10, KCNJ16, KCNK1, KCNK4, KCNN3, KCNQ3, KDM5C, KDM5D, KDM6A, KIAA1217, KIF19, KLHL35, KLKB1, KRT222, LAMP5, LASP1NB, LCAT, LINGO1, LOXL1, LRRC32, LRRC37A2, LRRC3B, LRRC57, LRRC8B, LRTM2, MAFF, MAL2, MANF, MAP1LC3A, MAP2K1, MAPK15, MCHR2, MDH1, MDK, ME2, ME3, MEIS3, MEST, MLLT11, MOAP1, MORN1, MOXD1, MPST, MPV17L2, MRGPRF, MT1A, MT1E, MT1F, MT1G, MT1H, MT1M, MT1X, MT2A, MTMR7, MTX2, MUC1, MYL3, MYL7, MYOT, NAGLU, NAP1L2, NAP1L5, NAT16, NCALD, NDFIP1, NDRG3, NDST3, NELL1, NETO1, NETO2, NEUROD6, NFKBIA, NGEF, NGFR, NIPAL2, NLGN4Y, NPIPA3, NPPA, NPTX2, NPTXR, NRIP2, NRIP3, NRN1, NRSN1, NSG2, NT5DC3, NUPR1, NWD1, NXPH1, OLFM1, OLFM3, OMD, OR7A5, OTOS, P2RX5, PADI2, PAK1, PAM, PARD3, PCDH11Y, PCDH8, PCDHGB2, PCDHGC5, PCK1, PCP4, PCP4L1, PCSK1, PCYOX1L, PDF, PDLIM2, PENK, PFN2, PGAM2, PHYHD1, PHYHIP, PI16, PIEZO1, PIM1, PLCXD1, PLEKHB2, PLPPR4, PLTP, PLXNB1, PNCK, PNMA1, PNMA2, PNMA5, PNOC, PPDPF, PPEF1, PPM1E, PPP1R14C, PPP1R42, PPP2R3B, PPP3R1, PRELP, PRKCD, PRKCG, PRMT8, PRODH, PRR16, PRSS16, PRTN3, PRX, PSMB2, PTGDR2, PTGES3L, PTGES3L-AARSD1, PTPN3, PTPN5, PTPRN2, PUDP, PYDC1, PYGM, R3HDM1, RAB3B, RAB6A, RAP1GAP2, RASAL1, RASL10A, RASL12, RBP4, REPS2, RESP18, RFLNB, RFTN1, RGPD2, RGS2, RGS4, RHEBL1, RHOD, RHOG, RHOU, RIDA, RIIAD1, RIMBP2, RIMS1, RIPOR3, RIPPLY2, RNFT1, RPAIN, RPH3A, RPL39L, RPL9, RPS4X, RPS4Y1, RRAD, RTN1, RTN4RL1, S100A10, S100A14, S100A4, SAMD11, SCG3, SCN3B, SDF2L1, SDHAF4, SDR16C5, SDSL, SEMA4F, SERPINA3, SERTM1, SFRP2, SGTB, SH2D5, SIDT1, SLC11A1, SLC16A14, SLC22A17, SLC25A18, SLC25A26, SLC25A46, SLC25A48, SLC30A3, SLC32A1, SLC38A2, SLC39A12, SLC4A11, SLC4A2, SLC52A3, SLC5A11, SLC6A12, SLC6A17, SLC6A9, SLC7A2, SLC8A2, SLCO4A1, SLN, SMIM10L2B, SMIM3, SMKR1, SMOX, SMTN, SNAP25, SNCA, SNRPN, SOD3, SOX2, SPDEF, SPON2, SPP1, SPRED3, SPRYD7, SRARP, SRD5A1, SST, STAMBPL1, STAP2, STAT4, STC1, STUM, STX1A, SULF1, SVOP, SYCE1, SYN2, SYP, SYT5, SYTL4, TAC1, TAC3, TAMALIN, TARBP1, TDRD9, TEAD2, TESC, TGFBI, TGFBR3L, THPO, TIE1, TLX2, TM7SF2, TMEM132D, TMEM14A, TMEM158, TMEM163, TMEM176A, TMEM178A, TMEM191C, TMEM59L, TMEM70, TMPRSS5, TMSB15B, TMSB4Y, TNFRSF12A, TNFRSF18, TNFRSF6B, TNS3, TRAF3IP2, TRANK1, TRIB1, TRIM54, TRIM9, TRIP10, TRMT9B, TRNP1, TSTD1, TTN, TUBA1B, TUBA4A, TUBB, TUBB2A, TUBB2B, TUBB3, TUBB4B, TUSC3, TXNDC15, UBA5, UCHL1, UNC13C, USP9Y, UTY, VAX2, VGF, VIP, VSTM2L, VWC2, WDR47, WNT10B, XBP1, YIF1A, YJEFN3, YWHAG, YWHAH, ZBBX, ZBED1, ZCCHC12, ZDHHC23, ZFX, ZFY, ZNF169, ZNF329, ZNF334, ZNF652, ZRSR2

Column: 13024_2023_624_MOESM2_ESM.xlsx-2C_DEG_ROSMAP-geneSymbol
Genes (600): A2ML1, AARSD1, ABCC12, ACOT4, ACOT7, ACTN2, ADAD2, ADAM8, ADAMTS2, ADCYAP1, ADGRG1, ADORA2A, ADTRP, AEBP1, ALOX12B, ALOX15B, AMY2A, ANGPT2, ANGPTL4, ANKRD30B, ANLN, ANPEP, APLN, APLNR, APP, AQP1, AQP11, AQP6, ARK2C, ARL4D, ARPIN-AP3S2, ARPP19, ARRDC2, ARSG, ASCL1, ASNS, ATOH8, ATP1A1, ATP6AP1, ATP6V1A, ATP6V1C1, AUH, AZGP1, BATF3, BDNF, BEX1, BEX2, BEX3, BICDL1, BMPER, BRWD1, C11orf87, C17orf107, C19orf18, C1QTNF5, C2orf15, C3orf80, C4A, C4B, CA10, CACNG3, CACYBP, CALM3, CALR, CAMK2D, CAMKV, CAP2, CARTPT, CASTOR1, CBLN4, CCDC154, CCK, CCKBR, CCL2, CCL3L3, CCL4L2, CD163, CD200, CD40, CD44, CD99, CDA, CDH22, CDH9, CES1, CES4A, CGREF1, CHCHD6, CHGB, CHI3L2, CHP1, CISD1, CITED1, CITED2, CKMT1B, CLDN5, CLEC4E, CLSTN3, CNGB1, CNTN3, COA1, COL24A1, COL26A1, COPZ2, CORT, COX18, COX7A2L, CPM, CRELD2, CRH, CRHBP, CRYM, CSRP1, CST3, CTF1, CTXN1, CYCS, CYP11A1, CYP26B1, CYRIB, DAW1, DCLK1, DDAH2, DDIT3, DDIT4, DDN, DDX3X, DDX3Y, DGKB, DLEU7, DMAC1, DNAJB11, DOC2A, DPP6, DUSP2, DUSP4, DYDC2, DYNC1I1, DYNC2LI1, DYNLT3, EFHD1, EFNB3, EGR1, EGR3, EGR4, EID2, EID2B, EIF1AY, EIF2S3, EIF5A2, ELAPOR1, ELMOD1, EMP3, EMX2, EPB41L3, EPDR1, ERBIN, ERFE, ERLEC1, EXOSC3, EYA2, EZR, FABP3, FABP5, FAM153A, FAM181A, FAM216A, FAM234B, FAM3C, FAM81A, FBLN7, FCRLB, FGF13, FHL2, FKBP5, FOXJ1, FRMPD2, FSTL4, FXYD6, GABARAPL1, GABRD, GABRG2, GAD1, GAD2, GALNTL5, GAREM2, GBGT1, GCKR, GEM, GFAP, GFRA2, GIPR, GJA1, GLI1, GLP2R, GLRB, GMPR, GNG3, GNG4, GOLGA8B, GPALPP1, GPAM, GPAT2, GPCPD1, GPER1, GPIHBP1, GPR146, GPR3, GPRASP1, GSTT1, GTPBP6, GULP1, HACE1, HAMP, HDIP1, HIGD1B, HILPDA, HLA-DRA, HLA-DRB1, HMBOX1, HMGCS1, HMGN2, HOPX, HPCA, HPN, HPR, HPRT1, HS6ST2, HSD11B2, HSP90B1, HSPA1A, HSPA1B, HSPA2, HSPA4L, HSPA5, HSPB2, HSPB3, HSPB7, HSPH1, HTR5A, HUNK, IARS1, ICAM5, ID3, IER5, IFI30, IFT57, IGFBP5, IL36R, INA, ISYNA1, ITGB2, ITPKB, ITPR1, JAKMIP1, JUP, KALRN, KANK2, KCNAB1, KCNF1, KCNG2, KCNH4, KCNJ10, KCNJ16, KCNK1, KCNK4, KCNN3, KCNQ3, KDM5C, KDM5D, KDM6A, KIAA1217, KIF19, KLHL35, KLKB1, KRT222, LAMP5, LASP1NB, LCAT, LINGO1, LOXL1, LRRC32, LRRC37A2, LRRC3B, LRRC57, LRRC8B, LRTM2, MAFF, MAL2, MANF, MAP1LC3A, MAP2K1, MAPK15, MCHR2, MDH1, MDK, ME2, ME3, MEIS3, MEST, MLLT11, MOAP1, MORN1, MOXD1, MPST, MPV17L2, MRGPRF, MRM1, MT-CO1, MT1A, MT1E, MT1F, MT1G, MT1H, MT1M, MT1X, MT2A, MTMR7, MTX2, MUC1, MYL3, MYL7, MYOT, NAGLU, NAP1L2, NAP1L5, NAT16, NCALD, NDFIP1, NDRG3, NDST3, NEFL, NELL1, NETO1, NETO2, NEUROD6, NFKBIA, NGEF, NGFR, NIPAL2, NLGN4Y, NPPA, NPTX2, NPTXR, NRIP2, NRIP3, NRN1, NRSN1, NSG2, NT5DC3, NUPR1, NWD1, NXPH1, OLFM1, OLFM3, OMD, OR7A5, OTOS, P2RX5, PADI2, PAK1, PAM, PARD3, PCDH11Y, PCDH8, PCDHGB2, PCDHGC5, PCK1, PCP4, PCP4L1, PCSK1, PCYOX1L, PDE10A, PDF, PDLIM2, PENK, PFN2, PGAM2, PHYHD1, PHYHIP, PI16, PIEZO1, PIM1, PLCXD1, PLEKHB2, PLTP, PLXNB1, PNCK, PNMA1, PNMA2, PNMA5, PNOC, PPDPF, PPEF1, PPM1E, PPP1R14C, PPP1R42, PPP2R3B, PPP3R1, PRAG1, PRELP, PRKCD, PRKCG, PRMT8, PRODH, PRR16, PRSS16, PRTN3, PRX, PSMB2, PTGDR2, PTGES3L, PTPN3, PTPN5, PTPRN2, PUDP, PYDC1, PYGM, R3HDM1, RAB3B, RAB6A, RAP1GAP2, RASAL1, RASL10A, RASL12, RBP4, REPS2, RESP18, RFLNB, RFTN1, RGPD2, RGS2, RGS4, RHEBL1, RHOD, RHOG, RHOU, RIDA, RIIAD1, RIMBP2, RIMS1, RIPOR3, RIPPLY2, RNFT1, RPAIN, RPH3A, RPL39L, RPL9, RPS4X, RPS4Y1, RRAD, RTN1, RTN4RL1, S100A10, S100A14, S100A4, SAMD11, SCG3, SCN3B, SDF2L1, SDHAF4, SDR16C5, SDSL, SEMA4F, SERPINA3, SERTM1, SFRP2, SGTB, SH2D5, SIDT1, SLC11A1, SLC16A14, SLC22A17, SLC25A18, SLC25A26, SLC25A46, SLC25A48, SLC30A3, SLC32A1, SLC38A2, SLC39A12, SLC4A11, SLC4A2, SLC52A3, SLC5A11, SLC6A12, SLC6A17, SLC6A9, SLC7A2, SLC8A2, SLCO4A1, SLN, SMIM3, SMOX, SMTN, SNAP25, SNCA, SNRPN, SOD3, SOX2, SPDEF, SPON2, SPP1, SPRED3, SPRYD7, SRARP, SRD5A1, SST, STAMBPL1, STAP2, STAT4, STC1, STUM, STX1A, SULF1, SVOP, SYCE1, SYN2, SYP, SYT5, SYTL4, TAC1, TAC3, TAMALIN, TARBP1, TBC1D3G, TBC1D7, TDRD9, TEAD2, TESC, TGFBI, TGFBR3L, THPO, TIE1, TLX2, TM7SF2, TMEM132D, TMEM14A, TMEM158, TMEM163, TMEM176A, TMEM178A, TMEM191C, TMEM59L, TMEM70, TMPRSS5, TMSB15B, TMSB4Y, TNFRSF12A, TNFRSF18, TNFRSF6B, TNS3, TRAF3IP2, TRANK1, TRIB1, TRIM54, TRIM9, TRIP10, TRMT9B, TRNP1, TSTD1, TTN, TUBA1B, TUBA4A, TUBB, TUBB2A, TUBB2B, TUBB3, TUBB4B, TUSC3, TXNDC15, TXNIP, UBA5, UCHL1, UNC13C, USP9Y, UTY, VAX2, VGF, VIP, VSTM2L, VWC2, WDR47, WNT10B, XBP1, YIF1A, YJEFN3, YWHAG, YWHAH, ZBBX, ZBED1, ZCCHC12, ZDHHC23, ZFX, ZFY, ZNF169, ZNF329, ZNF334, ZNF652, ZRSR2

Column: 13024_2023_624_MOESM8_ESM.xlsx-8D_KDs_Male_AD_ROSMAP-Unnamed_1
Caption: down-regulated genes in AD while the astrocytic, endothelial and microglial modules (e.g., M16, M201, M4**8**)  Additional file 8: Supplemental Table 8. Module hubs genes in the male and female gene co-expression networks in the PHG of MSBB cohort and the PFC of the ROSMAP cohort. A) female and B) male AD subjects in the PHG of the MSBB cohort. C) female and D) male AD subjects in the ROSMAP cohort
Genes (2437): AAMP, AARS1, AARSD1, ABCC10, ABCC8, ABCF3, ABHD10, ABHD12, ABHD14A, ABHD8, ABRAXAS2, ABT1, ACAA1, ACAD9, ACADM, ACADSB, ACAP3, ACIN1, ACLY, ACOT4, ACOT7, ACOX3, ACP1, ACP2, ACTB, ACTL6B, ACTR10, ACTR1A, ACTR2, ACTR3, ACTR3B, ADAM10, ADAM11, ADAM15, ADAMTSL3, ADAR, ADARB1, ADCK5, ADD1, ADGRB2, ADH5, ADHFE1, ADIPOR1, ADISSP, ADK, ADNP, ADNP2, ADPRS, ADSL, ADSS2, AFF2, AFG3L2, AGAP3, AGBL4, AGPAT3, AGPAT5, AGPS, AGTPBP1, AHCY, AHSA1, AIP, AIRIM, AK6, AKAP11, AKAP6, AKAP8L, AKAP9, AKIRIN2, AKR7A3, AKT3, AKTIP, ALAS1, ALCAM, ALG13, ALKBH5, ALKBH7, ALS2, AMBRA1, AMER3, AMFR, AMIGO1, AMMECR1L, AMOTL1, AMPH, AMY2B, ANAPC1, ANAPC11, ANAPC16, ANAPC2, ANAPC4, ANAPC7, ANGEL2, ANK2, ANKMY2, ANKRD12, ANKRD13D, ANKRD24, ANKRD26, ANKRD36, ANKRD36C, ANKRD49, ANKRD52, ANKS3, ANKZF1, ANO2, ANO5, ANP32A, ANTKMT, ANXA6, ANXA7, AP1G1, AP1M1, AP2M1, AP2S1, AP3B2, AP3M1, AP3M2, AP4E1, AP4S1, AP5Z1, APBA1, APBB1, APBB3, APEH, APEX1, APH1B, API5, APLP1, APMAP, APP, APPBP2, APPL1, APTX, AQP11, ARC, ARCN1, ARF1, ARF3, ARF4, ARF5, ARF6, ARFGAP1, ARFGAP2, ARFGEF1, ARFGEF3, ARFIP2, ARFRP1, ARHGAP20, ARHGAP35, ARHGEF10L, ARHGEF11, ARHGEF25, ARHGEF33, ARHGEF4, ARHGEF9, ARID4A, ARL1, ARL14EP, ARL2BP, ARL6IP1, ARL6IP4, ARL6IP5, ARL8B, ARMC10, ARMC7, ARMC8, ARMCX1, ARMCX2, ARMCX5, ARPC1A, ARPC4, ARPC5L, ARPIN, ARVCF, ASB8, ASL, ASMTL, ASTN1, ATAD1, ATCAY, ATF2, ATF6B, ATG4B, ATG9A, ATL1, ATP13A1, ATP13A2, ATP1A3, ATP1B1, ATP2A2, ATP2B1, ATP2B2, ATP2B3, ATP5F1A, ATP5F1C, ATP5MC1, ATP5MC2, ATP5MC3, ATP5MF, ATP5MJ, ATP5PB, ATP5PD, ATP6AP1, ATP6AP2, ATP6V0A1, ATP6V0D1, ATP6V1A, ATP6V1B2, ATP6V1C1, ATP6V1D, ATP6V1E1, ATP6V1F, ATP8A2, ATP9A, ATPSCKMT, ATRX, ATXN10, AUH, AUP1, AURKAIP1, AZU1, B3GAT3, B4GALNT1, B4GALNT4, B4GALT5, B4GAT1, B9D1, BABAM1, BABAM2, BACC1, BACE1, BAZ2B, BBS5, BCAP29, BCAP31, BCAS2, BCKDK, BCL6B, BDH1, BEAN1, BEX1, BEX2, BEX3, BEX4, BHLHE40, BICDL1, BICRAL, BIRC2, BLCAP, BLTP1, BLTP3A, BMERB1, BMI1, BMPER, BMPR2, BORCS8, BPNT2, BRAT1, BRF2, BRINP2, BRWD1, BSCL2, BSN, BTBD10, BTBD3, BTRC, BUB3, BUD23, BZW2, C11orf58, C11orf87, C11orf97, C14orf119, C14orf132, C17orf67, C18orf21, C19orf12, C1D, C1orf159, C1orf216, C20orf96, C2CD2L, C2CD5, C3orf80, C5orf24, C6orf136, C8orf76, C9orf72, CA7, CA8, CAB39, CACNA1B, CACNA1E, CACNA1I, CACNA2D3, CACNB1, CACNB2, CACNB4, CACYBP, CADPS2, CALM1, CALM2, CALM3, CALN1, CALY, CAMK2B, CAMK2D, CAMKK2, CAMKV, CAMLG, CAMSAP1, CANX, CAPN10, CAPNS1, CAPRIN1, CAPZA2, CAPZB, CARMIL2, CBL, CBLL1, CBLN4, CBX1, CBX4, CBX7, CCDC107, CCDC110, CCDC12, CCDC149, CCDC154, CCDC184, CCDC22, CCDC28A, CCDC47, CCDC6, CCDC68, CCDC7, CCDC88A, CCDC90B, CCK, CCN3, CCNB1, CCNC, CCNDBP1, CCNH, CCNI, CCNT2, CCPG1, CCSAP, CCT2, CCT4, CCT5, CCT6A, CCT7, CCT8, CD200, CD2BP2, CD320, CD47, CD83, CD99L2, CDADC1, CDC123, CDC34, CDC37, CDC42, CDC73, CDH13, CDH9, CDK10, CDK20, CDK5R1, CDK5R2, CDK5RAP3, CDK9, CDKN1B, CDKN2D, CDS1, CEL, CENATAC, CENPS, CENPT, CEP170B, CEP57, CEP97, CERS6, CERT1, CES2, CES4A, CFAP184, CFAP20, CFAP36, CFAP410, CFAP44, CFAP54, CFL1, CHCHD5, CHCHD6, CHD5, CHD6, CHD7, CHFR, CHGB, CHID1, CHL1, CHMP1B, CHMP2A, CHMP4B, CHMP5, CHMP7, CHN1, CHORDC1, CHP1, CHTOP, CIAO1, CIAO2B, CIAPIN1, CIBAR1, CIPC, CIRBP, CIRSR, CISD2, CIZ1, CKAP4, CKAP5, CKB, CLASP2, CLASRP, CLBA1, CLCN4, CLCN6, CLCN7, CLDN9, CLK1, CLNS1A, CLPTM1L, CLSTN1, CLSTN3, CLTA, CLTC, CLUH, CLVS2, CMAS, CNIH2, CNKSR2, CNNM1, CNNM2, CNPY2, CNRIP1, CNTN1, CNTN3, CNTNAP1, CNTNAP2, COA1, COA3, COASY, COG1, COLGALT1, COMMD1, COMMD4, COMMD9, COPA, COPB1, COPB2, COPE, COPG2, COPRS, COPS2, COPS4, COPS6, COPS7A, COPS7B, COPS9, COQ4, CORO6, COX11, COX14, COX4I1, COX6B1, COX6C, COX7A2L, COX7C, COXFA4, CPD, CPE, CPEB1, CPNE6, CPNE7, CPT1B, CRBN, CREBL2, CREBZF, CRELD1, CRIM1, CRMP1, CRYAB, CSAD, CSDE1, CSE1L, CSNK1A1, CSNK1D, CSNK2A1, CSPP1, CSRNP2, CSRNP3, CSTF1, CSTF2, CSTF2T, CTBP1, CTNNB1, CTNNBIP1, CTNNBL1, CTPS1, CTSA, CTSL, CTTN, CTTNBP2NL, CTXN1, CUEDC2, CUL2, CUL4B, CWF19L1, CWF19L2, CXXC1, CYB561, CYB561D2, CYB5R4, CYRIA, CYSRT1, DAPK3, DCAF13, DCAF15, DCAF16, DCAF4, DCAF6, DCAF8, DCLK1, DCTN1, DCTN2, DCTN3, DCTN4, DCTN6, DCUN1D4, DCXR, DDB1, DDOST, DDRGK1, DDX17, DDX18, DDX19A, DDX39B, DDX3X, DDX41, DDX49, DDX56, DDX6, DEDD2, DELE1, DENND11, DENND4B, DENND6B, DERL1, DGAT2, DGKB, DGKZ, DGLUCY, DHCR24, DHDDS, DHDH, DHPS, DHRS7, DHRS7B, DHX15, DHX30, DHX40, DIDO1, DIRAS1, DIRAS2, DIS3L, DKK3, DLAT, DLD, DLG3, DLG4, DLGAP1, DLL4, DLST, DMAP1, DMPK, DMTF1, DMTN, DMXL1, DNAAF19, DNAH1, DNAJA1, DNAJA2, DNAJB1, DNAJB14, DNAJB4, DNAJB6, DNAJB9, DNAJC2, DNAJC30, DNAJC4, DNAJC5, DNAJC6, DNASE1L2, DNM1, DNM1L, DNM3, DNTTIP1, DOC2A, DOCK3, DOP1A, DPCD, DPH3, DPM2, DPP4, DPP7, DPY30, DPYSL2, DRAP1, DRD4, DRG1, DRP2, DSN1, DSTN, DTD1, DTX3, DUS1L, DUS3L, DUSP22, DUSP8, DVL1, DVL3, DYNC1H1, DYNC1I2, DYNLL1, DYNLT3, DYRK1A, DZIP3, E2F1, EAF1, EBF4, ECHDC1, ECI1, EDF1, EEF1A2, EEF1D, EEF1E1, EFCAB7, EFR3A, EFR3B, EGLN1, EGR1, EGR3, EGR4, EHMT2, EID2B, EIF1AX, EIF2B3, EIF2B5, EIF3G, EIF3K, EIF3M, EIF4B, EIF4E2, EIF4G2, EIF4H, EIF5A, EIF6, ELAC2, ELAPOR2, ELAVL1, ELAVL2, ELAVL3, ELOB, ELOF1, ELOVL4, ELP3, ELP6, EMC3, EMC7, EMC9, EMX1, ENC1, ENDOD1, ENDOV, ENO1, ENO2, ENSA, ENTPD3, ENTPD4, ENTPD6, ENTREP2, EP300, EPB41L1, EPB41L3, EPM2AIP1, EPN1, EPS15, ERCC3, ERI3, ERLEC1, ERRFI1, ESD, ESF1, ESYT1, ETF1, EVI5L, EVL, EXD2, EXOC1, EXOC3, EXOC6, EXOSC1, EXOSC10, EXOSC4, EXOSC6, EXOSC7, EXT1, EXTL2, FAAP100, FAHD2A, FAHD2B, FAM117B, FAM133B, FAM156B, FAM163B, FAM167B, FAM168A, FAM168B, FAM174C, FAM187A, FAM20B, FAM220A, FAM229A, FAM234B, FAM50A, FAM50B, FAM81A, FAM86B1, FAM89B, FANCA, FAR1, FARSA, FARSB, FASTK, FASTKD2, FAU, FBLN7, FBXL14, FBXL15, FBXL19, FBXL2, FBXL3, FBXO11, FBXO22, FBXO28, FBXO34, FBXO44, FBXW11, FBXW4, FBXW5, FBXW9, FCF1, FCHO2, FDX1, FDX2, FEM1B, FGF12, FGF17, FHL1, FIBP, FIG4, FIGNL1, FKBP3, FKBP4, FKBP8, FLII, FMN1, FOCAD, FOSB, FOXJ3, FOXK1, FOXRED1, FPGS, FRMPD4, FSIP2, FTO, FUNDC1, FXR1, FYTTD1, G3BP1, G3BP2, GABARAPL1, GABRA1, GABRA3, GABRA4, GABRB2, GABRB3, GABRD, GABRG2, GAD1, GADD45GIP1, GAK, GALE, GALNT1, GALNT11, GALNT17, GALNTL5, GANAB, GAP43, GAPDH, GARIN5A, GAS2L1, GAS7, GCDH, GCN1, GDAP1, GDAP1L1, GDI1, GDI2, GDPD5, GET3, GET4, GFOD2, GFRA2, GFUS, GGA3, GGH, GHITM, GIPC1, GLB1L2, GLE1, GLI4, GLOD4, GLRB, GLS, GLS2, GLT1D1, GLYR1, GMPR2, GNAI1, GNAO1, GNB1, GNB1L, GNB2, GNB3, GNB5, GNL2, GNS, GOLM1, GOLT1B, GOT1, GOT2, GPAA1, GPBP1, GPC1, GPHRA, GPI, GPKOW, GPN2, GPN3, GPR107, GPR137, GPR158, GPR162, GPR173, GPR176, GPR55, GPRASP1, GPRASP2, GPRASP3, GPS1, GPSM1, GPX1, GPX3, GRB2, GRHPR, GRIA1, GRIA2, GRIA4, GRIK2, GRIK5, GRIN2A, GRK2, GRM5, GRM7, GRSF1, GSDMB, GSK3A, GSK3B, GSS, GSTA4, GSTZ1, GTF2A1, GTF2H1, GTF3C1, GTPBP8, GUCY1B1, GUK1, H2AZ1, HABP4, HACD3, HARS1, HCFC1R1, HDAC10, HDAC5, HDGFL2, HDLBP, HECTD1, HELQ, HENMT1, HERC1, HEY1, HGSNAT, HINT1, HIPK1, HK1, HLTF, HMCES, HMGCS1, HMGN2, HMGXB4, HMOX2, HNRNPA0, HNRNPD, HNRNPK, HNRNPU, HP1BP3, HPS1, HS2ST1, HS6ST2, HSDL1, HSP90AA1, HSPA13, HSPA1B, HSPA1L, HSPB1, HSPBP1, HSPD1, HSPH1, HTR5A, HUS1, HYOU1, IARS1, IARS2, ICA1, ICA1L, IDH2, IDH3A, IDH3G, IDNK, IDS, IFI44, IFRD2, IFT122, IFT80, IGFBP6, IGIP, IGSF3, IL1RAPL1, IL3RA, ILF2, ILKAP, IMMT, INA, INHA, INO80B, INO80E, INPP4A, INPP5F, INSIG2, INTS11, INTS14, INTS3, IP6K1, IQCB1, IQCJ, IQSEC2, IRF2BP1, IRF2BP2, IRF3, IRGQ, IRS1, ISCA1, ISCU, ITCH, ITFG1, ITGA10, ITM2B, ITPR1, ITPRIP, JADE2, JAK1, JAZF1, JKAMP, JMJD4, JMJD6, JPH1, JPH4, JPT1, JTB, KALRN, KAT14, KAT2A, KAT5, KAT8, KATNAL1, KATNB1, KBTBD2, KBTBD4, KCNAB1, KCNAB2, KCNC1, KCNC2, KCNH1, KCNH3, KCNJ11, KCNJ3, KCNK1, KCNK10, KCNK4, KCNQ3, KCNQ5, KCNS2, KCTD10, KCTD17, KDM1A, KDM4B, KDM8, KEAP1, KIAA0513, KIAA0930, KIAA1143, KIAA1328, KIAA1549L, KIDINS220, KIF20B, KIF21A, KIF22, KIF3C, KIF9, KIFAP3, KIFBP, KIFC2, KITLG, KLC1, KLF16, KLHDC10, KLHDC3, KLHDC4, KLHL11, KLHL12, KLHL21, KLHL22, KLHL3, KLHL35, KLHL42, KLHL9, KLK14, KMT2E, KNDC1, KPNA3, KRAS, KRT222, L1CAM, L3MBTL2, LAGE3, LAMTOR4, LANCL1, LAPTM4A, LAPTM4B, LARGE1, LARP1, LARP4, LARS1, LATS1, LCMT1, LDB1, LDB2, LDHB, LDHD, LDOC1, LEPROTL1, LETM1, LETMD1, LGALSL, LGI3, LIAS, LIMD2, LIME1, LIN7B, LINGO1, LINS1, LKAAEAR1, LMAN2, LMBR1, LMBRD1, LMF2, LMO4, LMTK2, LMTK3, LNX1, LNX2, LOC730098, LONRF1, LONRF2, LPGAT1, LPIN2, LRCH1, LRCH2, LRFN1, LRP11, LRRC23, LRRC47, LRRC59, LRRC75A, LRRC8B, LRRTM1, LRSAM1, LSM11, LTAP1, LTB4R, LTN1, LUC7L2, LUC7L3, LY6G5C, LYPLA2, LYRM4, LYRM9, MAB21L3, MAD2L1BP, MAF1, MAFF, MAGED1, MAGEE1, MAGEH1, MAL2, MALT1, MAN1A1, MAN1B1, MAN2A2, MAN2C1, MAP1S, MAP2K2, MAP2K4, MAP3K10, MAP3K12, MAP3K2, MAP3K5, MAP3K9, MAP7D1, MAPK8, MAPK9, MAPKAPK5, MAPRE3, MAST1, MATCAP2, MAU2, MB21D2, MBD2, MBD3, MBOAT1, MBTPS2, MCCC2, MCFD2, MCRIP1, MCRIP2, MCTS1, MDH1, MDH2, MDN1, MEA1, MED13, MED13L, MED18, MED27, MED28, MED29, MED6, MEGF9, MEN1, MESD, MESP2, METAP1, METAP2, METTL14, METTL2A, METTL3, MFSD6, MFSD8, MGA, MIB1, MICOS13, MICU1, MIEN1, MIER2, MIER3, MIIP, MIOS, MIPEP, MKNK2, MKRN1, MKRN2, MLF2, MLLT11, MMADHC, MMGT1, MMP23B, MMUT, MNS1, MOAP1, MON2, MORC2, MORF4L1, MORN1, MORN4, MPHOSPH8, MPO, MPP1, MPPED1, MRFAP1, MRNIP, MROH7, MRPL12, MRPL13, MRPL23, MRPL28, MRPL35, MRPL37, MRPL38, MRPL41, MRPL52, MRPL55, MRPL9, MRPS10, MRPS12, MRPS17, MRPS23, MRPS26, MRPS34, MRPS35, MRPS5, MRPS6, MRTO4, MSANTD4, MSH2, MSH5, MSL2, MSRA, MST1, MSTO1, MT3, MTA1, MTCH1, MTCL1, MTF2, MTMR1, MTMR6, MTO1, MTR, MTX2, MYADML2, MYBBP1A, MYCBP2, MYDGF, MYG1, MYH10, MYL12B, MYL6, MYO15A, MYO5C, MYSM1, MZF1, NAA30, NAA40, NAA50, NAA80, NAB1, NAP1L2, NAP1L3, NAP1L5, NAPA, NAPB, NAPEPLD, NAPG, NARS1, NAT10, NAT14, NAT9, NAXD, NBEA, NBR1, NCAM2, NCK1, NCKAP1, NCOR1, NCS1, NDC1, NDEL1, NDFIP1, NDFIP2, NDRG3, NDUFA11, NDUFA13, NDUFA2, NDUFA5, NDUFAB1, NDUFAF4, NDUFAF7, NDUFB10, NDUFB3, NDUFB6, NDUFB7, NDUFC2, NDUFS1, NDUFS2, NDUFS3, NDUFS5, NDUFS7, NDUFV1, NECAP1, NEDD8, NEGR1, NEIL2, NELFB, NELL2, NEMF, NFIX, NGEF, NGRN, NHLRC2, NHP2, NIPSNAP1, NIT1, NKAIN2, NKAP, NKIRAS1, NKRF, NKTR, NLE1, NLK, NLRP3, NME1, NME3, NMNAT2, NMRAL1, NMT1, NOA1, NOC2L, NOL4L, NOL6, NOL7, NOL9, NOMO1, NOP16, NOP2, NOP9, NOSIP, NPDC1, NPEPPS, NPIPA1, NPTN, NPTX1, NPTXR, NR1D1, NR1D2, NR2C2AP, NRBP2, NRCAM, NRDC, NRG1, NRGN, NRN1, NRSN2, NSF, NSG1, NSG2, NT5C, NT5C2, NT5C3B, NT5DC3, NTPCR, NUBP2, NUDCD3, NUDT11, NUDT14, NUDT21, NUDT9, NUFIP2, NUMA1, NUMBL, NUP133, NUP153, NUP35, NUP93, NUS1, NUTM2D, NYAP1, OAS2, OAS3, OAZ1, OAZ2, OCIAD1, OGFR, OGT, OLA1, OPCML, ORC4, OS9, OSBPL10, OST4, OSTC, OTUB1, OTUD4, OTUD5, OXCT1, OXR1, P2RX6, P4HTM, PAAF1, PABIR3, PABPC1L2A, PABPN1, PACSIN1, PAFAH1B1, PAIP1, PAIP2, PAK1, PALM, PANK3, PANX1, PAPOLA, PARK7, PARM1, PARN, PARP2, PARP6, PATZ1, PAX7, PAXX, PCBP4, PCDH8, PCDHA4, PCDHA5, PCDHGA1, PCDHGC5, PCGF3, PCMT1, PCNP, PCSK1N, PCSK2, PCYOX1, PCYOX1L, PCYT2, PDCD6IP, PDCD7, PDE12, PDE1B, PDE4A, PDE4B, PDE8B, PDGFRA, PDHA1, PDHX, PDP1, PDSS2, PDXDC1, PDZD4, PDZD7, PDZD8, PEF1, PELI3, PELO, PELP1, PEX1, PEX11B, PEX14, PEX16, PEX19, PEX3, PFDN1, PFDN5, PFDN6, PFKM, PFN1, PFN2, PGAM1, PGAM5, PGAP4, PGK1, PGM1, PGRMC2, PGS1, PHB2, PHF1, PHF24, PHIP, PHOSPHO2, PHYHIP, PI4K2A, PIANP, PIAS4, PICALM, PIGK, PIGS, PIGZ, PIK3CA, PIK3CB, PIK3R1, PIKFYVE, PINK1, PIP5K1C, PIP5KL1, PITHD1, PJA2, PKDCC, PKM, PKNOX2, PLA2G6, PLCL2, PLD3, PLEKHA2, PLEKHB2, PLEKHJ1, PLK5, PLOD1, PLOD3, PMF1-BGLAP, PMPCB, PNISR, PNKP, PNMA1, PNMA2, PNMA3, PNMA8A, PNMA8B, PNN, PNPLA6, PNPO, PODXL2, POLE4, POLK, POLL, POLR2B, POLR2C, POLR2H, POLR2I, POLR2M, POLR3F, POLRMT, POM121, POP4, POP7, POU2F2, POU6F1, PPCS, PPIA, PPID, PPIG, PPIL1, PPIP5K1, PPIP5K2, PPL, PPM1E, PPM1H, PPM1L, PPP1CA, PPP1CB, PPP1CC, PPP1R12A, PPP1R14C, PPP1R15B, PPP1R16A, PPP1R37, PPP1R7, PPP1R8, PPP1R9B, PPP2CA, PPP2R1A, PPP2R2B, PPP2R2C, PPP2R5B, PPP2R5D, PPP3CA, PPP3CB, PPP3R1, PPP6R2, PPT1, PRC1, PRDM4, PRDM8, PRDX2, PRDX3, PRDX5, PREP, PRICKLE1, PRKAB2, PRKACB, PRKAG1, PRKAG2, PRKAR1A, PRKAR1B, PRKCE, PRKCG, PRKCI, PRKCZ, PRKN, PRMT2, PRMT7, PRNP, PRODH, PRPF19, PRPS1, PRPSAP2, PRR14, PRR7, PRRC2A, PRRC2C, PRRG3, PRRT2, PRRT3, PRUNE2, PSAP, PSMA1, PSMA5, PSMB1, PSMB2, PSMB4, PSMB6, PSMB7, PSMC2, PSMC5, PSMD14, PSMD4, PSMD6, PSMF1, PSMG1, PTDSS2, PTGES2, PTGES3, PTGES3L-AARSD1, PTGR1, PTGR3, PTH2R, PTOV1, PTP4A1, PTPMT1, PTPN3, PTPN5, PTPRD, PTPRN, PTPRN2, PTPRO, PUF60, PUM2, PYCR2, PYCR3, PYURF, QARS1, QRICH1, QTRT1, RAB14, RAB18, RAB1A, RAB21, RAB22A, RAB27B, RAB2A, RAB3A, RAB3C, RAB3GAP1, RAB5B, RAB5C, RAB5IF, RAB6A, RAB6B, RABAC1, RABEPK, RABGGTB, RABL2A, RABL6, RAC1, RAC3, RAD21, RAD23A, RAD23B, RALBP1, RALGAPB, RALGPS1, RAN, RANBP1, RANBP10, RANBP2, RANBP3, RANBP6, RANGAP1, RAP1GAP, RAP1GDS1, RAP2A, RAPGEFL1, RASA1, RASAL2, RASGRF2, RASGRP1, RBBP4, RBFA, RBFOX1, RBFOX2, RBM11, RBM14, RBM14-RBM4, RBM18, RBM25, RBM3, RBM42, RBM5, RBSN, RC3H2, RCAN2, RCC1, RCHY1, REC8, RECQL4, REEP1, REEP2, REEP5, REPS2, REX1BD, RFC5, RFX1, RFX5, RGL1, RGMB, RGPD6, RGS2, RGS6, RGS7, RHBDD2, RHBDL1, RHOF, RHOT2, RHPN1, RIC8B, RIIAD1, RIMBP2, RIMS1, RIMS3, RIT2, RLIM, RMDN3, RMND5A, RMND5B, RNASEH2C, RNASEK, RNF121, RNF123, RNF138, RNF167, RNF175, RNF187, RNF31, RNF38, RNF40, RNF41, RNGTT, RNPEPL1, RNPS1, ROMO1, ROPN1L, RORA, RPA1, RPAIN, RPE, RPL11, RPL13A, RPL15, RPL18, RPL18A, RPL19, RPL22, RPL23, RPL24, RPL26, RPL3, RPL30, RPL32, RPL34, RPL35A, RPL37A, RPL39, RPL7, RPL7A, RPL7L1, RPL8, RPLP2, RPN1, RPRD1A, RPRD1B, RPS11, RPS12, RPS13, RPS15, RPS15A, RPS18, RPS19, RPS2, RPS24, RPS6KC1, RPS8, RPUSD4, RRAGA, RRAGB, RRP7A, RSBN1L, RSF1, RSL24D1, RTBDN, RTCA, RTCB, RTF1, RTF2, RTL10, RTL8C, RTN1, RTN3, RTN4, RTN4RL1, RUFY2, RUSC2, RUSF1, RWDD2A, RXRB, SAMD8, SARAF, SATB2, SBDS, SCAF1, SCAMP1, SCAMP5, SCAND1, SCARB2, SCART1, SCCPDH, SCD5, SCG5, SCN1B, SCN2A, SCN4B, SCN8A, SCO1, SCPEP1, SCRIB, SCYL3, SDAD1, SDE2, SDF2, SDHA, SDHD, SDR39U1, SEC16A, SEC23IP, SEC24A, SEC24B, SEC24C, SEC62, SECISBP2L, SEH1L, SELENOF, SELENOH, SELENOI, SELENOT, SELENOW, SEMA6B, SENP6, SEPTIN5, SEPTIN6, SERF2, SERINC1, SERINC3, SERPINF1, SERPINH1, SET, SETD4, SETMAR, SEZ6L2, SFTPC, SFTPD, SGSH, SGSM2, SGSM3, SH3BGRL2, SH3GL2, SH3GLB2, SIRT7, SIVA1, SKOR1, SLAIN2, SLC12A5, SLC12A6, SLC16A2, SLC17A7, SLC1A4, SLC22A17, SLC25A11, SLC25A14, SLC25A17, SLC25A22, SLC25A26, SLC25A27, SLC25A3, SLC25A36, SLC25A39, SLC25A4, SLC25A40, SLC25A42, SLC25A45, SLC25A46, SLC25A5, SLC26A4, SLC27A2, SLC2A8, SLC30A3, SLC30A4, SLC30A9, SLC32A1, SLC35A5, SLC35D4, SLC35H1, SLC38A8, SLC39A10, SLC39A3, SLC39A6, SLC45A1, SLC45A4, SLC4A1AP, SLC4A7, SLC5A3, SLC6A17, SLC71A1, SLC7A8, SLC9A6, SLC9B2, SLCO4A1, SLF2, SLITRK2, SLITRK4, SLU7, SLX4, SMAD2, SMARCA1, SMARCA4, SMARCA5, SMARCAD1, SMARCE1, SMC1A, SMNDC1, SMPD2, SMU1, SMYD3, SNAP25, SNAP91, SNAPC3, SNAPC4, SNCA, SNCB, SND1, SNF8, SNPH, SNRNP40, SNRNP70, SNRPB2, SNRPD2, SNRPG, SNRPN, SNTG1, SNX10, SNX13, SNX17, SNX2, SNX27, SNX30, SNX7, SOD1, SON, SOS1, SP3, SP4, SPAG4, SPAG6, SPAG7, SPATA33, SPCS2, SPG11, SPG7, SPIDR, SPIN1, SPIN2B, SPINDOC, SPINT2, SPOCK2, SPPL2B, SPR, SPRING1, SPRY2, SPRYD3, SPSB3, SPTAN1, SPTBN1, SPTBN2, SPTBN4, SQSTM1, SREK1, SRGAP2C, SRM, SRP54, SRP68, SRP9, SRPK2, SRPRA, SRPRB, SRRM4, SRSF11, SRSF12, SRSF2, SRSF9, SSB, SSBP4, SSR2, SSRP1, ST3GAL5, ST8SIA3, STAM2, STAR, STARD10, STAT2, STAU1, STEAP2, STIP1, STK11IP, STK38, STK38L, STK4, STMN1, STMN2, STMN3, STOML1, STOML2, STRADA, STRIP2, STRN, STS, STUB1, STX1A, STX1B, STX3, STX7, STXBP1, STXBP5L, STYK1, SUCLA2, SUCLG1, SUCO, SUGP1, SUGP2, SUGT1, SULF1, SULT1A3, SULT4A1, SUMF2, SUMO1, SUMO2, SUMO3, SUPT3H, SUPT4H1, SUPV3L1, SUSD6, SUV39H1, SV2A, SVOP, SYMPK, SYN1, SYN2, SYN3, SYNGR1, SYNGR3, SYNJ1, SYNPO2, SYP, SYT11, SYT12, SYT13, SYT3, SYT4, SYT5, SZT2, TAB1, TAB3, TACO1, TAF11, TAF4B, TAF6, TAF9B, TAFA1, TAGLN3, TANC2, TAOK2, TARBP1, TASOR2, TBC1D10B, TBC1D15, TBC1D17, TBC1D25, TBC1D5, TBC1D9, TBCB, TBL3, TCAP, TCEA2, TCEAL7, TCERG1, TCF25, TCP1, TCP11L1, TEDC2, TENT2, TERF2IP, TESC, TEX2, TEX264, TEX30, TFG, TGOLN2, THAP11, THOC2, THOC5, THOP1, THYN1, TIA1, TIGAR, TIGD3, TIMM17A, TIMM50, TIMP2, TIPE1, TIPRL, TLCD3B, TLK1, TLN2, TM2D1, TM9SF2, TM9SF3, TMBIM6, TMED7, TMED9, TMEM127, TMEM128, TMEM130, TMEM131, TMEM132D, TMEM14A, TMEM150C, TMEM167A, TMEM168, TMEM175, TMEM178B, TMEM18, TMEM205, TMEM219, TMEM222, TMEM237, TMEM248, TMEM259, TMEM263, TMEM266, TMEM268, TMEM33, TMEM35A, TMEM42, TMEM53, TMEM59, TMEM70, TMOD2, TMSB10, TMUB1, TMX2, TMX4, TNFRSF10D, TNFRSF25, TNKS, TNKS2, TNPO1, TNPO3, TOLLIP, TOM1, TOMM22, TOMM40, TOMM5, TOMM70, TOP2B, TOP3A, TOP6BL, TOR1AIP1, TOR3A, TPD52, TPGS2, TPM3, TPP1, TPRA1, TPT1, TRABD, TRAF7, TRAP1, TRAPPC2L, TRAPPC4, TRAPPC6A, TRAPPC6B, TRAPPC9, TRIM22, TRIM23, TRIM3, TRIM33, TRIM37, TRIM45, TRIM9, TRIP12, TRIR, TRMT112, TRMT9B, TRMU, TRPC1, TRPM7, TRRAP, TRUB1, TRUB2, TSEN54, TSN, TSPAN3, TSPAN9, TSPYL1, TSPYL4, TSPYL5, TTBK1, TTC1, TTC17, TTC9, TTC9B, TTC9C, TTN, TUSC2, TUT1, TXN2, TXNDC9, TXNL4A, TYRO3, UAP1, UBA1, UBE2D2, UBE2D3, UBE2F, UBE2G1, UBE2L3, UBE2O, UBE2S, UBE2V1, UBE2V2, UBE3A, UBFD1, UBL3, UBLCP1, UBP1, UBQLN1, UBQLN2, UBR1, UBXN11, UCHL1, UCHL5, UCK2, UCN, UFC1, UFSP1, UGP2, UHMK1, UNC80, UPF3A, UPF3B, UQCC1, UQCC3, UQCR10, UQCRC1, UQCRC2, UQCRH, URGCP, UROD, USF2, USP10, USP22, USP31, USP42, USP43, USP5, USP9X, UTP15, UTP18, UTP23, UVRAG, VAMP1, VAPA, VARS1, VBP1, VCP, VCPIP1, VDAC1, VDAC2, VDAC3, VGF, VKORC1L1, VPS18, VPS26B, VPS28, VPS33A, VPS33B, VPS35, VPS37A, VPS39, VPS50, VSIG10L, VSNL1, VSTM2A, VSTM2L, VSTM5, WAC, WASHC2C, WASL, WBP4, WDFY1, WDFY3, WDR18, WDR3, WDR33, WDR46, WDR47, WDR5, WDR54, WDR7, WDR75, WDR83, WSB2, WTAP, WWC2, WWP1, XK, XKR6, XPO7, XPOT, XRCC6, XTBD1, YAF2, YEATS2, YJEFN3, YJU2, YJU2B, YPEL4, YPEL5, YWHAG, YWHAH, YWHAZ, ZBED4, ZBED5, ZBTB11, ZBTB17, ZBTB22, ZBTB33, ZBTB38, ZBTB4, ZBTB48, ZC3H11A, ZC3H11D, ZC3H13, ZC3H15, ZC3HC1, ZCRB1, ZDBF2, ZDHHC15, ZFAND1, ZFP69B, ZFR2, ZFTRAF1, ZFYVE26, ZFYVE27, ZFYVE9, ZGLP1, ZKSCAN1, ZMAT2, ZMIZ2, ZMYND11, ZNF141, ZNF142, ZNF18, ZNF214, ZNF248, ZNF25, ZNF263, ZNF322, ZNF329, ZNF358, ZNF37A, ZNF428, ZNF441, ZNF444, ZNF511, ZNF570, ZNF579, ZNF596, ZNF638, ZNF639, ZNF652, ZNF653, ZNF692, ZNF7, ZNF768, ZNF771, ZNF780B, ZNF785, ZNF804A, ZNF821, ZNF862, ZNG1B, ZNHIT1, ZNHIT2, ZNRD2, ZRANB3, ZRSR2, ZSCAN1, ZSWIM8, ZSWIM9
